Paper: PMC3152520
Source: Rummagene, which extracts columns of genes from supplementary tables. Genes are given as human symbols even where the study used another organism, and not in the table's order.

Column: 1479-5876-9-119-S4.XLS-Sheet1-Gene_Symbol
Caption: had high mRNA levels (compared to matched normal tissue) are tabulated in additional file **4**  Addtional file 4Table S3: Top 200 genes with amplification at the DNA levels and concordant overexpression at the mRNA level  Click here for file
Genes (199): ACTB, ADRM1, AHCY, AHR, AIMP2, ALKAL1, ANLN, ANXA13, APMAP, ARHGAP39, ASPH, ASPM, ATAD2, ATP1B3, AURKA, AVL9, B4GALT5, BCL2L1, BLCAP, BOP1, BPNT2, BYSL, C8orf33, C8orf76, CBX3, CCN4, CDC25B, CEBPB, CHRAC1, COMMD5, COPS5, CPNE1, CPXM1, CSE1L, CST1, CTCFL, CTHRC1, CTSA, DDX27, DEFB119, DNTTIP1, DPM1, DPY19L1, DSN1, ECT2, EIF2B5, EIF3E, EIF4G1, EIF6, ELOC, ENTPD6, ENY2, EXO1, EXOSC4, FAM110A, FAM91A1, FBXL6, FIRRM, FKBP1A, FOXK1, FOXS1, FSCN1, GGCT, GGH, GPAA1, GRINA, GSDMC, HCK, HEATR1, HPS3, IGF2BP3, ITPA, JPH1, KIF14, KPNA4, LAMP3, LBR, LY6E, LYN, LYPLA1, MAPRE1, MCM4, MED30, MGME1, MMP9, MPLKIP, MRGBP, MRPL13, MRPL15, MRPL3, MRPS26, MSC, MTBP, MTERF3, NAA20, NBN, NCBP2, NCK1, NDRG3, NDUFAF6, NELFCD, NFE2L3, NOP56, NTAQ1, NXT1, OGFR, OSGIN2, OTUD6B, PABPC1, PANK2, PCNA, PDRG1, PEDS1-UBE2V1, PGM2L1, PHF14, PI15, PLA2G7, PLCG1, PMEPA1, POP1, PRELID3B, PRKDC, PROCR, PRRX1, PSMG3, PTDSS1, PUF60, RAB5IF, RAD54B, RAE1, RALGAPB, RARRES1, RASSF2, RBCK1, RBL1, RBM12, RECQL4, RFC3, RFC4, RIPK2, RNF7, RPA3, RPL30, RPL8, RPS21, RRM2B, RRP15, RRS1, RSRC1, S100A10, SALL4, SCRIB, SFRP4, SIRPA, SLC52A2, SMC4, SNAI2, SNRPB, SNRPB2, SNX5, SNX8, STK3, STX16, SULF1, SULF2, TAF2, TAF4, TASP1, TBC1D31, TFB2M, TGIF2, TGM2, THEM6, TIGD5, TMEM41A, TNFRSF6B, TOMM34, TOP1MT, TPD52L2, TPX2, TRIB3, TTI1, TTPAL, TTYH3, U2SURP, UBE2C, UPP1, UTP23, VIRMA, WASHC5, XPR1, XRN2, YEATS2, YTHDF1, YWHAB, YWHAZ, ZFP64, ZNF696, ZNFX1

Column: 1479-5876-9-119-S7.XLS-genome_summary-Gene
Caption: retained. 18,549 somatic variants were detected in total across all 44 samples (additional file **7**)  Additional file 7Table S4: All somatic variants detected  Click here for file
Genes (401): ABL1, ABL2, ACVR1B, ACVR2A, ADGRB1, ADGRB3, AKT1, AKT2, AKT3, ALK, AMER1, ANGPT1, APC, ARAF, ARFRP1, ARHGDIB, ATM, ATR, AURKA, AURKB, AURKC, AXL, BAIAP2, BMP2, BMP2K, BMP6, BMPR1A, BMPR1B, BMPR2, BMX, BRAF, BRCA1, BRCA2, BRD2, BRD3, BRDT, BRSK1, BRSK2, BTK, BUB1B, CAGE1, CASK, CCND1, CCNE1, CD46, CDC7, CDC73, CDH1, CDK16, CDK17, CDK18, CDK2, CDK4, CDK6, CDK8, CDKL5, CDKN2A, CHEK1, CHEK2, CLSTN1, COL1A1, COL1A2, COL3A1, CSDE1, CSF1R, CSNK1E, CTNNB1, CUL4A, CYLD, DCLK1, DDR1, DDR2, DERL3, DGKD, DGKG, DGKH, DRD2, DYRK1A, DYRK1B, DYRK2, DYRK3, DYRK4, EGFR, EIF2AK1, EIF2AK4, EPHA1, EPHA10, EPHA2, EPHA3, EPHA4, EPHA5, EPHA6, EPHA7, EPHA8, EPHB1, EPHB2, EPHB3, EPHB4, EPHB6, ERBB2, ERBB3, ERBB4, ERG, ERN1, ETS1, ETS2, ETV1, ETV2, ETV3, ETV4, FANCL, FASTK, FBXO11, FBXW7, FER, FES, FGFR1, FGFR2, FGFR3, FGFR4, FGR, FHIT, FLI1, FLT1, FLT3, FLT4, FRK, FYN, FZD1, FZD10, FZD2, FZD3, FZD4, FZD5, FZD6, FZD7, FZD8, FZD9, GABBR1, GATA1, GNAS, GPNMB, GPR78, GRK6, GSK3A, GSK3B, HCK, HIF1A, HNF1A, HRAS, HUNK, IGF1R, IKBKB, IKBKE, ILK, INSR, INSRR, ITK, JAK1, JAK2, JAK3, KDM4C, KDR, KIT, KRAS, KSR2, LATS2, LCK, LIMK1, LMTK1, LMTK2, LMTK3, LPAR1, LPAR2, LPAR3, LPAR6, LRRK2, LYN, MAP2K4, MAP2K7, MAP3K1, MAP3K14, MAP3K19, MAP3K2, MAP3K4, MAP3K6, MAP3K9, MAP4K4, MAPK1, MAPK10, MAPK11, MAPK13, MAPK14, MAPK15, MAPK3, MAPK7, MAPK8, MAPK9, MARK1, MARK2, MARK4, MASTL, MELK, MEN1, MERTK, MET, MFAP4, MINK1, MLH1, MLKL, MOS, MPL, MSH2, MSH6, MST1R, MTOR, MYLK2, NBN, NEK10, NEK11, NEK8, NF1, NF2, NLK, NMBR, NOTCH1, NPM1, NRAS, NTRK1, NTRK2, NTRK3, NUAK1, NUAK2, ORC4, OTUD6B, PAK1, PAK2, PAK3, PAK4, PAK5, PAK6, PBK, PDGFRA, PDGFRB, PDK1, PDK2, PDPK1, PGAP3, PHOX2B, PI4KA, PI4KB, PIK3C2A, PIK3C2B, PIK3C2G, PIK3C3, PIK3CA, PIK3CB, PIK3CD, PIK3CG, PIK3R1, PIK3R4, PIM1, PIM2, PKN1, PMS1, PPP1R1B, PPP2R1B, PRG4, PRKAA2, PRKAR1A, PRKCA, PRKCB, PRKCD, PRKCG, PRKCH, PRKCI, PRKCQ, PRKCZ, PRKD1, PRKD2, PRKDC, PRP4K, PTCH1, PTEN, PTK2, PTK2B, PTK6, PTPN11, RAF1, RASSF1, RAVER2, RB1, RECQL4, REG1A, RET, REXO4, RIOK1, RIOK2, RIOK3, RNF25, ROCK1, ROCK2, ROR1, ROR2, ROS1, RPS6KA2, RPS6KA3, RRP8, RS1, RTEL1, RUNX1, S1PR1, S1PR2, S1PR3, S1PR4, S1PR5, SDCCAG8, SGK1, SGK2, SGK3, SH2D2A, SIK2, SMAD4, SMARCB1, SMG1, SMO, SNRK, SOCS1, SPARC, SPEG, SRC, SRPK2, SSTR1, STAT1, STAT3, STK11, STK26, STK3, STK32B, STK33, STK36, STKLD1, SUFU, SYK, TACSTD2, TAF1, TAF10, TAF1D, TAF1L, TAOK3, TBK1, TEC, TEK, TEX14, TFF1, TGFBR1, TGFBR2, TIE1, TLK2, TNFAIP3, TNFRSF10B, TNFRSF17, TNFRSF1B, TNFRSF6B, TNFRSF8, TNK2, TOP2A, TP53, TPR, TRIM33, TRIO, TRRAP, TSHR, TTBK2, TTK, TTN, TWF1, TXNDC5, UCHL1, ULK1, ULK2, USP1, USP2, USP20, USP28, USP33, USP4, USP44, USP6, USP6NL, USP7, USP8, USP9X, VHL, VRK2, WEE1, WEE2, WNK2, WNK4, WT1, YES1

Column: 1479-5876-9-119-S7.XLS-exome_summary-Gene
Caption: retained. 18,549 somatic variants were detected in total across all 44 samples (additional file **7**)  Additional file 7Table S4: All somatic variants detected  Click here for file
Genes (365): ABL1, ABL2, ACVR1B, ACVR2A, ADGRB1, ADGRB3, AKT1, AKT2, AKT3, ALK, AMER1, ANGPT1, APC, ARAF, ARHGDIB, ATM, ATR, AURKA, AURKB, AXL, BMP2, BMP2K, BMP6, BMPR1B, BMPR2, BMX, BRAF, BRCA1, BRCA2, BRD2, BRD3, BRDT, BRSK1, BRSK2, BTK, BUB1B, CASK, CCND1, CD46, CDC7, CDC73, CDH1, CDK16, CDK17, CDK18, CDK4, CDK6, CDK8, CDKN2A, COL1A1, COL1A2, CSNK1E, DCLK1, DDR1, DDR2, DGKD, DGKG, DGKH, DRD2, DYRK1A, DYRK1B, DYRK2, DYRK3, DYRK4, EGFR, EIF2AK1, EIF2AK4, EPHA1, EPHA10, EPHA2, EPHA3, EPHA4, EPHA5, EPHA6, EPHA7, EPHA8, EPHB1, EPHB2, EPHB3, EPHB4, EPHB6, ERBB2, ERBB3, ERBB4, ERG, ERN1, ETS1, ETS2, ETV1, ETV2, ETV3, ETV4, FASTK, FBXW7, FER, FES, FGFR1, FGFR2, FGFR3, FGFR4, FGR, FHIT, FLI1, FLT1, FLT3, FLT4, FRK, FYN, FZD1, FZD10, FZD2, FZD3, FZD4, FZD5, FZD6, FZD7, FZD8, FZD9, GABBR1, GATA1, GNAS, GPNMB, GPR78, GRK6, GSK3A, GSK3B, HCK, HIF1A, HNF1A, HRAS, HUNK, IGF1R, IKBKB, IKBKE, ILK, INSR, INSRR, ITK, JAK1, JAK2, JAK3, KDM4C, KDR, KIT, KRAS, KSR2, LATS2, LCK, LIMK1, LMTK1, LMTK2, LMTK3, LPAR1, LPAR2, LPAR3, LPAR6, LRRK2, LYN, MAP2K4, MAP2K7, MAP3K1, MAP3K14, MAP3K19, MAP3K2, MAP3K4, MAP3K6, MAP3K9, MAP4K4, MAPK1, MAPK10, MAPK11, MAPK13, MAPK14, MAPK15, MAPK3, MAPK7, MAPK9, MARK1, MARK2, MARK4, MASTL, MELK, MEN1, MERTK, MET, MINK1, MLH1, MLKL, MOS, MPL, MSH2, MSH6, MST1R, MTOR, MYLK2, NBN, NEK10, NEK11, NEK8, NF1, NLK, NMBR, NOTCH1, NPM1, NTRK1, NTRK2, NTRK3, NUAK1, NUAK2, OTUD6B, PAK1, PAK2, PAK3, PAK4, PAK5, PAK6, PBK, PDGFRA, PDGFRB, PDK1, PDK2, PDPK1, PGAP3, PHOX2B, PI4KA, PI4KB, PIK3C2A, PIK3C2B, PIK3C2G, PIK3C3, PIK3CA, PIK3CB, PIK3CD, PIK3CG, PIK3R1, PIK3R4, PIM2, PKN1, PMS1, PPP1R1B, PPP2R1B, PRKAA2, PRKAR1A, PRKCB, PRKCD, PRKCG, PRKCH, PRKCI, PRKCQ, PRKCZ, PRKD1, PRKD2, PRKDC, PRP4K, PTCH1, PTEN, PTK2, PTK2B, PTK6, PTPN11, RAF1, RASSF1, RB1, RECQL4, REG1A, RET, RIOK1, RIOK2, RIOK3, RNF25, ROCK1, ROCK2, ROR1, ROR2, ROS1, RPS6KA2, RPS6KA3, RRP8, RTEL1, RUNX1, S1PR1, S1PR2, S1PR3, S1PR4, S1PR5, SGK1, SGK2, SGK3, SH2D2A, SIK2, SMAD4, SMARCB1, SMG1, SMO, SNRK, SOCS1, SPARC, SPEG, SRC, SRPK2, SSTR1, STAT1, STAT3, STK11, STK26, STK3, STK33, STK36, STKLD1, SUFU, SYK, TACSTD2, TAF1, TAF10, TAF1D, TAF1L, TAOK3, TBK1, TEC, TEK, TEX14, TGFBR1, TGFBR2, TIE1, TLK2, TNFAIP3, TNFRSF10B, TNFRSF17, TNFRSF1B, TNFRSF6B, TNFRSF8, TNK2, TOP2A, TP53, TPR, TRIM33, TRIO, TRRAP, TSHR, TTBK2, TTK, TTN, TWF1, UCHL1, ULK1, ULK2, USP1, USP2, USP20, USP28, USP33, USP4, USP44, USP6, USP7, USP8, USP9X, VHL, VRK2, WEE1, WEE2, WNK2, WNK4, WT1, YES1

Column: 1479-5876-9-119-S2.XLS-Sheet1-AATK
Caption: the coding exons of any known transcript of 384 genes of interest (additional file **2**)  Additional file 2Table S2: List of genes sequenced  Click here for file
Genes (62): ABL1, ACVR1B, ACVR2A, ADGRB1, ADGRB3, AKT1, AKT2, AKT3, ALK, ANGPT1, APC, ARAF, ARHGDIB, ATM, ATR, AURKA, AURKB, AURKC, AXL, BMP2, BMP2K, BMP6, BMPR1A, BMPR1B, BMPR2, BMX, BRAF, BRCA1, BRCA2, BRD2, BRD3, BRDT, BRSK1, BRSK2, BTK, BUB1B, CASK, CCND1, CCNE1, CD46, CDC7, CDC73, CDH1, CDK2, CDK4, CDK6, CDK8, CDKL5, CDKN2A, CEBPA, CHEK1, CHEK2, COL1A1, COL1A2, COL3A1, CSF1R, CSNK1E, CTNNA1, CTNNB1, CUL4A, CXCR4, STKLD1

Column: 1479-5876-9-119-S2.XLS-Sheet1-CYLD
Caption: the coding exons of any known transcript of 384 genes of interest (additional file **2**)  Additional file 2Table S2: List of genes sequenced  Click here for file
Genes (61): AMER1, DAPK3, DCLK1, DDR1, DDR2, DGKD, DGKG, DGKH, DRD2, DYRK1A, DYRK1B, DYRK2, DYRK3, DYRK4, EGFR, EIF2AK1, EIF2AK4, EPHA1, EPHA10, EPHA2, EPHA3, EPHA4, EPHA5, EPHA6, EPHA7, EPHA8, EPHB1, EPHB2, EPHB3, EPHB4, EPHB6, ERBB2, ERBB3, ERBB4, ERG, ERN1, ETS1, ETS2, ETV1, ETV2, ETV3, ETV4, FASTK, FBXW7, FER, FES, FGFR1, FGFR2, FGFR3, FGFR4, FGR, FHIT, FLI1, FLT1, FLT3, LPAR2, LPAR3, S1PR2, S1PR3, S1PR4, S1PR5

Column: 1479-5876-9-119-S2.XLS-Sheet1-FLT4
Caption: the coding exons of any known transcript of 384 genes of interest (additional file **2**)  Additional file 2Table S2: List of genes sequenced  Click here for file
Genes (63): FRK, FYN, FZD1, FZD10, FZD2, FZD3, FZD4, FZD5, FZD6, FZD7, FZD8, FZD9, GABBR1, GATA1, GNAS, GPNMB, GPR78, GRK6, GSK3A, GSK3B, HCK, HIF1A, HNF1A, HRAS, HUNK, IGF1R, IKBKB, IKBKE, ILK, INSR, INSRR, ITK, JAK1, JAK2, JAK3, KDM4C, KDR, KIT, KRAS, KSR2, LATS2, LCK, LIMK1, LMTK2, LMTK3, LRRK2, LYN, MAP2K4, MAP2K7, MAP3K1, MAP3K14, MAP3K2, MAP3K4, MAP3K6, MAP3K9, MAP4K4, MAPK1, MAPK10, MAPK11, MAPK13, MAPK14, MTOR, TAF1D

Column: 1479-5876-9-119-S2.XLS-Sheet1-MAPK15
Caption: the coding exons of any known transcript of 384 genes of interest (additional file **2**)  Additional file 2Table S2: List of genes sequenced  Click here for file
Genes (62): CDK16, CDK17, CDK18, LPAR6, MAPK3, MAPK7, MAPK8, MAPK9, MARK1, MARK2, MARK4, MASTL, MELK, MEN1, MERTK, MET, MINK1, MLH1, MLKL, MOS, MPL, MSH2, MSH6, MST1R, MYLK2, NBN, NEK10, NEK11, NEK8, NF1, NF2, NLK, NMBR, NOTCH1, NPM1, NRAS, NTRK1, NTRK2, NTRK3, NUAK1, NUAK2, OTUD6B, PAK1, PAK2, PAK3, PAK4, PAK5, PAK6, PBK, PDGFRA, PDGFRB, PDK1, PDK2, PDPK1, PHOX2B, PIK3C2A, PIK3C2B, PIK3C2G, PIK3C3, PIK3CA, PIK3CB, STK26

Column: 1479-5876-9-119-S2.XLS-Sheet1-PIK3CD
Caption: the coding exons of any known transcript of 384 genes of interest (additional file **2**)  Additional file 2Table S2: List of genes sequenced  Click here for file
Genes (62): PI4KA, PI4KB, PIK3CG, PIK3R1, PIK3R4, PIM1, PIM2, PKN1, PMS1, PPP1R1B, PRKAA2, PRKAR1A, PRKCA, PRKCB, PRKCD, PRKCG, PRKCH, PRKCI, PRKCQ, PRKCZ, PRKD1, PRKD2, PRKDC, PRP4K, PTCH1, PTEN, PTK2, PTK2B, PTK6, PTPN11, RAF1, RASSF1, RB1, RECQL4, REG1A, RET, RIOK1, RIOK2, RIOK3, ROCK1, ROCK2, ROR1, ROR2, ROS1, RPS6KA2, RPS6KA3, RUNX1, SGK1, SGK2, SGK3, SIK2, SMAD4, SMARCB1, SMG1, SMO, SNRK, SOCS1, SPARC, SPEG, SRC, SRPK2, SSTR1

Column: 1479-5876-9-119-S2.XLS-Sheet1-STAT1
Caption: the coding exons of any known transcript of 384 genes of interest (additional file **2**)  Additional file 2Table S2: List of genes sequenced  Click here for file
Genes (63): MAP3K19, STAT3, STK11, STK3, STK32B, STK33, STK36, SUFU, SYK, TACSTD2, TAF1, TAF1L, TAOK3, TBK1, TEC, TEK, TEX14, TFF1, TGFBR1, TGFBR2, TIE1, TLK2, TNFAIP3, TNFRSF10B, TNFRSF17, TNFRSF1B, TNFRSF6B, TNFRSF8, TNK2, TOP2A, TP53, TPR, TRIM33, TRIO, TRRAP, TSHR, TTBK2, TTK, TTN, TWF1, UCHL1, ULK1, ULK2, USP1, USP2, USP20, USP28, USP33, USP4, USP44, USP6, USP6NL, USP7, USP8, USP9X, VHL, VRK2, WEE1, WEE2, WNK2, WNK4, WT1, YES1
